Paper: PMC3664578 (part 10 of 11)
Gene lists read by software from the paper's tables and supplementary files (Rummagene). Names were converted to human gene symbols, whatever the organism studied; row order is not kept.

Column: pone.0064868.s002.xlsx-SI_FigsS1-S3-Piccaluga_et_al_Genes_increased_in_eBL_v_normal_centroblasts_LIMMA_P_0_01_FC_2_n_1848
Genes (1746): A2M, ABCB10, ABCC4, ABCC5, ABCE1, ABHD12, ABHD17B, ABHD17C, ABI2, ABI3BP, ABITRAM, ACACA, ACADVL, ACER3, ACOT7, ACSL3, ACTN1, ACTR3B, ACVR1B, ADAM9, ADAMDEC1, ADAT2, ADCY9, ADGRF5, ADGRL2, ADGRL4, ADK, ADM, ADORA2B, AEBP1, AFF1, AFG3L2, AGA, AGO2, AGPAT3, AGPS, AHCTF1, AHCY, AHCYL1, AHI1, AIF1, AIMP2, AIRIM, AK3, AK4, AKAP1, ALDH3A2, ALDH5A1, ALDH9A1, ALG13, ALG9, ALKBH2, ANAPC4, ANKRD16, ANKRD28, ANKRD36, ANKRD46, ANKRD9, ANKS1A, ANKS6, ANTXR1, ANXA1, ANXA2, AP1AR, AP1S2, AP3M2, APCDD1, APLP2, APOBEC3G, APOC1, APOE, APOL6, APOO, APP, AQP1, AQP9, ARAP2, ARB2A, ARFIP1, ARGLU1, ARHGAP18, ARHGAP29, ARHGEF26, ARHGEF3, ARIH2, ARL13B, ARL4A, ARL4C, ARL5A, ARL6IP6, ARMC1, ARMC10, ARMC8, ARMCX3, ARSK, ASAH1, ASAP2, ASPM, ASPN, ATF6, ATG10, ATG5, ATOX1, ATP11A, ATP1B3, ATP2C1, ATP5MC1, ATP7A, ATPAF1, ATXN1, AUH, AVEN, AXL, AZI2, B3GALNT2, B4GALT6, BAG1, BAG4, BAZ1A, BBS2, BBS7, BCS1L, BDH1, BEND4, BGN, BHLHE40, BLVRA, BLVRB, BMP7, BMPR2, BOD1, BOP1, BORCS7, BPGM, BPNT2, BPTF, BRI3, BRIX1, BRK1, BRMS1L, BTN3A2, BTN3A3, BYSL, BZW2, C11orf96, C15orf61, C16orf46, C16orf95, C17orf58, C17orf75, C18orf54, C19orf12, C1QA, C1QB, C1QBP, C1QC, C1R, C1S, C1orf53, C1orf54, C2CD2, C2orf76, C4orf46, C5AR1, C5orf24, C6orf136, C8orf76, C9orf40, C9orf85, CA12, CAAP1, CAB39L, CACYBP, CAD, CALD1, CALHM6, CALM3, CALR, CAMLG, CAMSAP2, CAMTA1, CANX, CAPG, CAPN2, CAPN3, CARD19, CARM1, CARMIL1, CARNMT1, CASP1, CASP6, CAV1, CAVIN1, CBR1, CBS, CBX6, CC2D2B, CCDC112, CCDC18, CCDC3, CCDC34, CCDC59, CCDC78, CCDC86, CCDC88C, CCL18, CCL19, CCL4, CCL5, CCL8, CCN1, CCN2, CCNE2, CCR1, CCT6A, CD109, CD14, CD163, CD274, CD28, CD300LF, CD320, CD36, CD59, CD63, CD68, CD93, CDADC1, CDAN1, CDC23, CDC25A, CDC34, CDC37L1, CDC42BPA, CDH11, CDK10, CDK2AP1, CDK8, CDKN1A, CDKN2A, CEBPB, CEBPD, CEBPG, CEBPZ, CELF2, CELSR2, CENPV, CEP128, CEP19, CEP290, CEP41, CEP76, CEP83, CFAP36, CFAP97, CFD, CFP, CHAC2, CHCHD4, CHD1, CHD2, CHML, CHMP5, CHTF18, CIBAR1, CIP2A, CKAP4, CLASP2, CLCC1, CLCN3, CLEC3B, CLEC7A, CLIC2, CLIP1, CLN8, CMC1, CMSS1, CMTM3, CNOT9, CNPY2, CNRIP1, COA4, COA7, COL11A1, COL12A1, COL15A1, COL1A1, COL1A2, COL3A1, COL4A1, COL4A2, COL5A1, COL5A2, COL6A1, COL6A2, COL6A3, COLEC12, COMMD2, COMTD1, COPS8, COQ2, COQ3, COQ4, CORO1C, COX18, COX5B, COX7B, COXFA4L3, CPD, CPE, CPEB2, CPEB4, CPOX, CPPED1, CPQ, CPVL, CREBZF, CREG1, CRIM1, CRLS1, CRY1, CRYBG3, CSAD, CSE1L, CSF1R, CSPP1, CSRP2, CST3, CST7, CSTF2, CSTF3, CTBP2, CTHRC1, CTNNAL1, CTSB, CTSC, CTSD, CTSK, CTSL, CTSZ, CTU2, CUL4A, CUL5, CXADR, CXCL10, CXCL11, CXCL16, CXCL9, CYB5A, CYBRD1, CYCS, CYFIP1, CYP1B1, CYP2U1, CYP51A1, CYTH3, DAB2, DAPK1, DBF4B, DBR1, DCAF13, DCLK1, DCLRE1B, DCN, DCTD, DCUN1D5, DDIAS, DDX10, DDX19A, DDX20, DDX28, DDX31, DDX51, DDX52, DENND1B, DENR, DEPP1, DEPTOR, DFFA, DGLUCY, DHCR7, DHRS13, DHX29, DHX30, DHX33, DHX37, DIAPH2, DIMT1, DIP2C, DIXDC1, DLC1, DMAC1, DNA2, DNAAF5, DNAAF9, DNAJA1, DNAJA3, DNAJB4, DNAJB9, DNAJC1, DNAJC12, DNAJC21, DNAJC3, DNAJC6, DNAJC9, DNMBP, DNMT3B, DNPEP, DNPH1, DOCK4, DPCD, DPY19L4, DPYD, DRAM1, DRC8, DSCC1, DSE, DST, DSTYK, DTYMK, DUSP1, DUSP14, DUSP3, DUSP7, DVL1, DYNC1H1, DYNC1LI1, DYNC2LI1, E2F6, E4F1, EBNA1BP2, EBP, EBPL, ECE2, ECI1, EDIL3, EDNRA, EEA1, EEF1AKMT2, EEF1D, EEF1E1, EEF2K, EFEMP1, EFNA1, EGFL6, EHBP1, EHMT2, EI24, EID2B, EIF1AX, EIF2AK4, EIF4E, EIF4EBP1, EIF4G1, EIF5A, EIF5B, ELOVL6, EMC1, EMCN, EME1, EME2, EMILIN1, EML1, EMP1, EMSY, ENAH, ENDOG, ENPP2, ENTR1, EOMES, EP400, EPAS1, EPB41L3, EPHX1, EPN2, EPS8, ERCC4, ERGIC2, ERLIN1, ERMP1, ERO1A, ERRFI1, ESCO1, ESF1, ETNK1, ETS2, ETV6, EVA1B, EXOC8, EXOSC2, EXOSC5, EXT2, F2R, FAAP100, FABP5, FAHD1, FAM114A1, FAM120A, FAM131A, FAM135A, FAM161A, FAM162A, FAM177A1, FAM199X, FAM20A, FAM216A, FAM53A, FAM89A, FANCE, FASTKD1, FASTKD4, FBN1, FBXO45, FBXO6, FCER1G, FCHO2, FDXR, FERMT2, FGD4, FGL2, FGR, FH, FKBP11, FKBP4, FKBP7, FKBP9, FLNA, FLNB, FLVCR1, FMOD, FN1, FNDC3A, FNDC3B, FNIP2, FPR1, FPR3, FRMD4A, FRMD4B, FRMD6, FSD1L, FSTL1, FTH1, FTL, FXN, FXR1, FYB1, FZD2, G2E3, GADD45A, GALC, GALE, GALNT1, GALNT18, GALNT7, GAMT, GAR1, GAREM1, GART, GAS1, GAS2L1, GASK1B, GBP1, GBP2, GBP3, GCLM, GDE1, GEMIN2, GEMIN4, GFM1, GGCT, GGT1, GIMAP1, GIMAP6, GIMAP7, GIMAP8, GINS3, GJA1, GJC1, GK5, GLRX2, GLT8D1, GLT8D2, GLUL, GNA11, GNA15, GNAL, GNAQ, GNG11, GNL3, GNLY, GNPDA1, GNPNAT1, GNPTAB, GNS, GOLGA2, GOLGA4, GOLIM4, GORAB, GPANK1, GPATCH1, GPATCH2, GPATCH4, GPD1L, GPN3, GPNMB, GPR171, GPR180, GPX3, GPX8, GRAMD1A, GREM1, GRPEL1, GRSF1, GSS, GTF2H1, GTF2IRD1, GTPBP3, GTPBP4, GTPBP8, GTSE1, GUCY1A1, GUCY1B1, GUF1, GYG1, GZMA, GZMB, GZMK, H2AC6, H2BC5, HACD1, HACD3, HACE1, HAUS2, HAUS3, HAUS6, HAUS7, HAVCR2, HBB, HCK, HDAC2, HDAC4, HDGFL3, HDHD5, HDLBP, HEATR3, HEATR5A, HEBP1, HELLS, HEXB, HIGD1A, HILPDA, HK2, HMBS, HMG20B, HMOX1, HNMT, HNRNPH1, HNRNPR, HNRNPU, HPSE, HRK, HS3ST1, HSD17B6, HSPA1A, HSPA6, HSPA9, HSPB1, HSPD1, HSPE1, HSPG2, HSPH1, HTATIP2, HTATSF1, HUS1, ICE2, ID1, IDH1, IER3, IER3IP1, IFI27, IFI6, IFIT3, IFITM1, IFITM2, IFITM3, IFNAR2, IFRD1, IFRD2, IFT38, IFT80, IFT81, IGF1R, IGF2BP2, IGFBP2, IGFBP3, IGFBP4, IGFBP5, IGFBP7, IGSF6, IKZF5, IL10RB, IL13RA1, IL15RA, IL18, IL1R1, IL6ST, IL7R, IMPDH1, ING5, INHBA, INPP4A, INTS10, INTS2, IPO5, IPO7, IQGAP2, IRAK1, IRAK1BP1, IRF2BP2, IRF2BPL, ISCA1, ISOC1, ISOC2, ITGA6, ITGAM, ITGAV, ITGB5, ITM2B, ITPK1, IVD, JADE1, JAG1, JAM2, JDP2, JMJD4, KANSL1L, KARS1, KAT2A, KATNBL1, KAZN, KBTBD6, KBTBD7, KCNE3, KCNJ10, KCTD12, KCTD15, KCTD6, KDELR2, KDELR3, KDM6A, KDSR, KEAP1, KHDC4, KIAA1143, KIAA1586, KIAA1671, KICS2, KIF16B, KIF1B, KIF3A, KLF3, KLF4, KLF5, KLHDC10, KLHDC8B, KLHL15, KLHL2, KLHL23, KLHL8, KMT2C, KMT5A, KNOP1, KRI1, KRT10, L2HGDH, LAMA4, LAMB1, LAMC1, LAMP1, LAMP2, LAPTM4B, LARGE1, LARP1B, LATS2, LCORL, LCP2, LDB1, LDB2, LDLR, LEF1, LEPROTL1, LGALS1, LGALS2, LGALS3, LGALS3BP, LGALSL, LGMN, LHFPL6, LIAT1, LMLN, LONP1, LOXL1, LPAR5, LPAR6, LPCAT2, LPCAT4, LRP11, LRP8, LRPPRC, LSM5, LTBP1, LTN1, LUM, LY6E, LYAR, LYZ, LZIC, LZTS1, MACIR, MAF, MAFB, MAFF, MAGOHB, MAGT1, MALSU1, MAML2, MANEAL, MAP2K5, MAP3K20, MAP3K5, MAP4, MAP4K3, MAP9, MAPK6, MAPKAPK3, MARCKS, MAST4, MAT2A, MATR3, MBLAC2, MCL1, MCM10, MCMBP, MCRIP2, MCTP1, MDN1, ME1, MED4, MEIS2, MERTK, METTL1, METTL8, MFSD12, MGP, MICAL2, MICALL1, MIGA1, MIGA2, MIMS1, MIMS2, MIS18A, MITF, MKKS, MLEC, MLH3, MLLT10, MMAA, MMP1, MMP12, MMP2, MMP9, MNDA, MON1A, MPHOSPH9, MRPL1, MRPL12, MRPL19, MRPL20, MRPL24, MRPL32, MRPL36, MRPL4, MRPL46, MRPL57, MRPS15, MRPS25, MRPS26, MRPS31, MRS2, MS4A4A, MS4A6A, MSANTD4, MSL1, MSR1, MSRB3, MT1X, MT2A, MTAP, MTCL1, MTFP1, MTFR1, MTFR2, MTHFD1, MTHFD1L, MTHFD2, MTHFD2L, MTPAP, MTR, MTRES1, MTRF1, MTRFR, MTX2, MXI1, MXRA5, MXRA7, MYADM, MYC, MYH10, MYLK, MYO1F, MYOF, N4BP1, N4BP2, NAA15, NAA16, NAA25, NAA35, NAA40, NAA60, NAAA, NACA, NACC2, NAE1, NAF1, NAIP, NAMPT, NANOS1, NAP1L1, NAPEPLD, NBEA, NBEAL2, NBL1, NBPF1, NCAPH2, NCEH1, NCK1, NCKAP1, NCKIPSD, NDFIP1, NDRG1, NDUFA6, NDUFAF2, NDUFAF4, NDUFAF7, NDUFAF8, NDUFC2, NECTIN2, NEK1, NEK3, NEK4, NENF, NETO2, NFATC2IP, NFIA, NFIB, NFIC, NFIL3, NFXL1, NHP2, NICOL1, NID1, NID2, NIP7, NIPSNAP3A, NIT2, NKG7, NLE1, NLN, NLRC5, NME1, NME3, NME4, NMU, NNMT, NOC3L, NOC4L, NOP14, NOP16, NOP58, NOTCH2, NOTCH3, NPHP1, NPHP4, NPL, NPM3, NPRL3, NQO2, NR1D2, NR1H3, NR2C1, NR2F2, NR2F6, NREP, NRP1, NSD1, NSD2, NSDHL, NT5C3B, NT5DC2, NTAN1, NTAQ1, NTHL1, NTMT1, NTPCR, NUAK1, NUCKS1, NUDCD1, NUDCD2, NUDT15, NUDT4, NUDT5, NUDT7, NUFIP1, NUP58, NUPR1, NXN, NXT1, OAS1, OAS2, OCIAD1, OGFOD3, OLFML2B, OPA1, OPN3, ORC6, OSBPL1A, OSGEPL1, OSMR, OTUD6B, OXLD1, OXNAD1, OXR1, P4HTM, PA2G4, PABIR2, PABPC1L, PACRGL, PAICS, PAIP1, PAK1, PAK1IP1, PALB2, PALLD, PALS1, PAM16, PANK1, PANX1, PAPSS2, PAQR3, PARD6B, PAXX, PCBP2, PCDH17, PCDH9, PCK2, PCOLCE, PDCD4, PDCD7, PDE3B, PDE4DIP, PDE8A, PDGFA, PDGFC, PDGFRA, PDHA1, PDIK1L, PDK4, PDPK1, PDSS1, PDXK, PDZD8, PEBP1, PECAM1, PELO, PELP1, PET117, PEX10, PEX6, PEX7, PFKP, PGAP1, PGLS, PGM1, PGM2, PGRMC2, PHACTR2, PHC1, PHC2, PHF20, PHKB, PHLDA1, PHLDA2, PHLDB2, PHLDB3, PHOSPHO2, PHPT1, PICALM, PIDD1, PIEZO1, PIGF, PIGK, PIGW, PIGX, PIK3CB, PIK3R3, PIP5K1B, PITX1, PKP4, PLA2G12A, PLA2G2D, PLA2G7, PLAAT4, PLAU, PLBD1, PLD3, PLD6, PLEKHA1, PLEKHA3, PLEKHA5, PLIN2, PLOD2, PLOD3, PLP2, PLPP1, PLPP5, PLS1, PLS3, PLSCR4, PLTP, PLXDC2, PLXNC1, PLXND1, PMCH, PMM2, PMP22, PNO1, PNP, PNPO, PNPT1, PODXL, POLB, POLD2, POLK, POLR1A, POLR1B, POLR1C, POLR1G, POLR2H, POLR3B, POLR3E, POLR3G, POLRMT, POMP, PON2, POP7, POSTN, PPA1, PPAT, PPIC, PPIF, PPIL1, PPM1A, PPP1R14B, PPP1R16A, PPP2R3B, PPP2R5E, PPP4R2, PPRC1, PRDX4, PREB, PREPL, PRF1, PRKAR1B, PRKAR2A, PRKAR2B, PRKCI, PRMT2IP, PRMT3, PRMT5, PRPS2, PRR7, PRRC2C, PRSS23, PRXL2A, PRXL2B, PSAP, PSAT1, PSMB5, PSMC3IP, PSME4, PSMF1, PSMG1, PSMG3, PSMG4, PSPH, PSTK, PTBP2, PTCD1, PTCD3, PTGDS, PTGER4, PTGR3, PTP4A1, PTPMT1, PTPN14, PTPRK, PTRH2, PUS1, PUS3, PUS7, PUSL1, PWP2, PXDC1, PXYLP1, PYCR1, PYCR3, PYGL, QKI, QTGAL, RAB11A, RAB13, RAB20, RAB23, RAB28, RAB31, RAB32, RAB39B, RAB3IP, RAB42, RABEPK, RABGGTB, RAD1, RAD23A, RAD54B, RAE1, RAI14, RALBP1, RAP2B, RARRES1, RASAL2, RASSF4, RBBP6, RBFOX2, RBL1, RBM17, RBM47, RBMS3, RCAN1, RCL1, RCN1, RCN2, RDH11, RDX, RELL1, REV1, REXO2, RFK, RFXAP, RGCC, RGL1, RGS2, RGS5, RHOB, RHOT1, RHOU, RHPN2, RIF1, RIMKLB, RIMS2, RIN2, RIOK1, RIOX2, RITA1, RLIG1, RNASE1, RNASE6, RNASEH2B, RNASEH2C, RND3, RNF11, RNF130, RNF138, ROR1, RPAIN, RPE, RPF2, RPGRIP1L, RPL13, RPL22L1, RPL27A, RPL35A, RPL36, RPL37, RPL38, RPLP2, RPP30, RPP40, RPS11, RPS21, RPS24, RPS26, RPS27L, RRAGD, RRP15, RSAD1, RSF1, RSKR, RSL1D1, RSPH10B2, RSRC1, RTN1, RTTN, RUVBL2, RWDD4, RXYLT1, RYK, S100A12, S100A4, S100A6, S100A8, S100A9, SACS, SAMHD1, SANBR, SAP30, SARAF, SASH1, SAT1, SBF2, SBNO1, SCAI, SCAMP1, SCARB2, SCD, SCD5, SCLT1, SCML2, SCO2, SCRIB, SDAD1, SDC2, SDC3, SDC4, SDF4, SDHAF1, SDHAF4, SEC23A, SEC24A, SEC24D, SECISBP2L, SECTM1, SEH1L, SELENOI, SELENOM, SELENOP, SELPLG, SENP6, SEPHS1, SEPTIN10, SERBP1, SERINC5, SERPINA1, SERPINB6, SERPINF1, SERPING1, SERPINH1, SESN1, SESN2, SESTD1, SETD6, SFMBT2, SFXN1, SFXN4, SGK3, SGO2, SGTB, SHFL, SHLD2, SHPRH, SHTN1, SIKE1, SIPA1L2, SIRPA, SKA3, SKP1, SLAIN1, SLAMF8, SLC11A2, SLC16A1, SLC18B1, SLC19A1, SLC19A2, SLC22A23, SLC25A23, SLC25A27, SLC25A33, SLC25A37, SLC25A43, SLC2A4RG, SLC30A1, SLC31A2, SLC35D4, SLC35F2, SLC38A5, SLC38A6, SLC39A14, SLC39A6, SLC40A1, SLC44A1, SLC7A1, SLC7A11, SLC7A5, SLC7A7, SLCO2B1, SLCO4A1, SLK, SMAD1, SMCHD1, SMIM3, SMNDC1, SNAI2, SNRNP48, SNRPE, SNRPN, SNTB2, SNX18, SOAT1, SOCS2, SOCS3, SOCS5, SOCS7, SOD2, SORD, SPAG9, SPARC, SPARCL1, SPART, SPAST, SPATS2L, SPC24, SPCS3, SPG7, SPICE1, SPIN4, SPIRE1, SPOUT1, SPP1, SPRED1, SPRN, SPTBN1, SPTSSA, SRD5A1, SRD5A3, SRI, SRM, SRPK1, SRPRB, SRR, SRSF1, SRSF10, SRSF7, SRXN1, SS18L1, SSBP2, SSX2IP, ST7, STAT1, STK3, STOM, STRADB, STRAP, STRN, STXBP1, SUB1, SUGT1, SULF1, SULF2, SULT1C2, SUMO1, SUPT3H, SVIL, SYNCRIP, SYNJ1, TAF4, TAF4B, TAF5, TAGLN, TANC1, TAP1, TARS1, TARS3, TAS2R14, TATDN3, TBC1D24, TBC1D9, TBP, TCAIM, TCEA2, TCF7L2, TCFL5, TCP1, TEAD1, TEAD2, TENT4B, TENT5A, TET3, TEX10, TEX264, TFAM, TFDP1, TFDP2, TFE3, TFPI, TGDS, TGFB1I1, TGFBI, THAP11, THBS1, THBS2, THOC7, THOP1, THRAP3, THUMPD1, THY1, TIE1, TIMD4, TIMM13, TIMM29, TIMM44, TIMM8A, TIMP1, TIMP2, TIMP3, TIPRL, TJP1, TJP2, TLCD3A, TLK1, TLR4, TLR8, TM4SF1, TM4SF18, TMA16, TMCO6, TMEFF1, TMEFF2, TMEM176B, TMEM177, TMEM181, TMEM200B, TMEM231, TMEM38B, TMEM47, TMEM50B, TMEM65, TMEM68, TMEM79, TMEM97, TNC, TNFRSF10A, TNFRSF1A, TNFRSF1B, TNFRSF21, TNFSF13B, TNPO1, TNS1, TOMM40L, TOMM5, TOP1MT, TPM1, TRAF7, TRAP1, TRAPPC13, TRAPPC3, TRIAP1, TRIB1, TRIM14, TRIM24, TRIM37, TRIM4, TRIP13, TRMT11, TRMT6, TRNT1, TRPC1, TSC22D1, TSEN15, TSEN2, TSFM, TSHZ1, TSR1, TST, TTBK2, TTF2, TTL, TTLL12, TTYH2, TUBA1A, TUBE1, TUFM, TULP3, TULP4, TVP23B, TWIST1, TXN, TXNDC9, TYMP, TYROBP, TYSND1, UACA, UAP1, UBA5, UBA6, UBASH3B, UBE2D1, UBE2F, UBE2I, UBE2L6, UBE2Q2, UBE2W, UBE3D, UBQLN4, UBR3, UBTD2, UCK2, UGGT2, ULK4, UQCC3, UQCC5, UQCC6, UQCR10, UQCRB, URB1, URB2, USP25, USP31, USP36, USP37, USP42, USP45, UTP15, UTP25, UTP4, UXS1, VAMP5, VARS2, VCAM1, VCAN, VDAC3, VEGFA, VGLL3, VNN1, VPS13C, VPS36, VPS37B, VTI1A, VWA8, VWF, WARS2, WASF1, WASL, WDFY3, WDHD1, WDR12, WDR19, WDR20, WDR3, WDR4, WDR43, WDR76, WDR90, WDSUB1, WIPI1, WLS, WNK1, WNK2, WNT5A, WWC1, WWP1, WWTR1, XAF1, XPO5, XPOT, YAP1, YBX3, YES1, YIF1A, YRDC, YWHAB, YY1, ZBED6, ZBED8, ZBTB1, ZBTB10, ZBTB21, ZBTB35, ZC3H12C, ZC3H8, ZCCHC24, ZCCHC8, ZDHHC9, ZEB2, ZFHX3, ZFP64, ZFP69, ZFTA, ZFYVE16, ZHX1, ZMYM1, ZMYM5, ZMYND11, ZMYND19, ZNF142, ZNF202, ZNF207, ZNF25, ZNF273, ZNF320, ZNF385B, ZNF503, ZNF511, ZNF561, ZNF567, ZNF57, ZNF573, ZNF593, ZNF607, ZNF639, ZNF678, ZNF7, ZNF706, ZNF764, ZNF770, ZNF785, ZNF823, ZYG11B

Column: pone.0064868.s002.xlsx-SI_FigsS1-S3-Top_640_genes_increased_n_640
Genes (612): A2M, ABCB10, ABHD17C, ABI3BP, ACSL3, ACTN1, ADAM9, ADAMDEC1, ADGRL2, ADGRL4, ADM, ADORA2B, AFF1, AFG3L2, AHCYL1, AK4, AKAP1, ALDH3A2, ANKRD36, ANKRD9, ANTXR1, ANXA1, ANXA2, AP1S2, APOC1, APOE, APP, AQP1, ARGLU1, ARHGAP18, ARHGAP29, ARHGEF26, ARHGEF3, ARL4A, ARL4C, ARMC10, ARSK, ASAH1, ASAP2, ASPN, ATP11A, AVEN, B3GALNT2, B4GALT6, BBS7, BCS1L, BDH1, BEND4, BHLHE40, BLVRB, BMPR2, BPGM, C11orf96, C15orf61, C16orf46, C1QA, C1QB, C1QC, C1R, C1S, C1orf53, C1orf54, C5orf24, CALD1, CALHM6, CAMSAP2, CAPG, CAPN2, CARMIL1, CAV1, CCL18, CCL19, CCL4, CCL5, CCR1, CD14, CD163, CD63, CD93, CDAN1, CDC25A, CDH11, CDK2AP1, CDK8, CEBPB, CEBPD, CENPV, CEP83, CFAP36, CFD, CHAC2, CHD2, CHML, CKAP4, CLEC7A, CLIP1, CNRIP1, COL11A1, COL12A1, COL15A1, COL1A1, COL1A2, COL3A1, COL4A1, COL4A2, COL5A2, COL6A1, COL6A2, COL6A3, COLEC12, COQ4, CORO1C, COXFA4L3, CPE, CPEB2, CPVL, CREBZF, CREG1, CRIM1, CRYBG3, CSPP1, CSRP2, CST3, CTBP2, CTHRC1, CTSB, CTSC, CTSD, CTSK, CTSL, CXADR, CXCL10, CXCL9, CYB5A, CYBRD1, CYCS, CYFIP1, CYP1B1, CYP51A1, DAB2, DAPK1, DBR1, DCLRE1B, DCN, DEPTOR, DHX33, DNAJB4, DNAJC12, DNAJC21, DNAJC6, DOCK4, DPYD, DSE, DST, DUSP1, DUSP14, DUSP7, EBPL, EDIL3, EEA1, EFEMP1, EIF5B, ELOVL6, EME1, EMP1, ENAH, ENDOG, ENPP2, EP400, EPAS1, ERO1A, ESF1, ETS2, FABP5, FAM120A, FAM161A, FAM162A, FAM216A, FBN1, FBXO6, FCER1G, FCHO2, FERMT2, FGD4, FGL2, FKBP11, FKBP4, FLVCR1, FN1, FNDC3B, FNIP2, FRMD6, FSD1L, FSTL1, FTH1, FXN, FYB1, GALNT1, GALNT7, GAMT, GAS1, GASK1B, GBP3, GCLM, GIMAP1, GIMAP6, GIMAP8, GJA1, GJC1, GK5, GLRX2, GLUL, GNA11, GNA15, GNAL, GNAQ, GNG11, GNPDA1, GNPTAB, GNS, GOLIM4, GPATCH4, GPN3, GPNMB, GPX3, GSS, GTF2IRD1, GTSE1, GZMA, GZMK, H2AC6, HACE1, HAVCR2, HBB, HDGFL3, HEBP1, HEXB, HILPDA, HK2, HMOX1, HNMT, HPSE, HSPA1A, HSPB1, ID1, IDH1, IER3, IFI27, IFIT3, IFITM1, IFITM3, IGFBP3, IGFBP5, IGFBP7, IGSF6, IL13RA1, IL18, IL1R1, IL6ST, INHBA, INPP4A, IPO7, IQGAP2, IRAK1BP1, IRF2BPL, ITGA6, ITGAV, ITM2B, JAG1, KBTBD6, KBTBD7, KCTD12, KCTD15, KDSR, KICS2, KLF3, KLF4, KLHL15, KLHL2, KLHL8, KRI1, LAMA4, LAMB1, LAMC1, LAMP2, LAPTM4B, LARP1B, LCORL, LCP2, LDLR, LEF1, LGALS3, LGALS3BP, LGMN, LHFPL6, LPAR6, LRP11, LUM, LYAR, LYZ, LZTS1, MACIR, MAFB, MAFF, MARCKS, MAST4, MCRIP2, MDN1, ME1, MEIS2, METTL8, MGP, MIMS2, MMP1, MMP12, MMP2, MMP9, MNDA, MRPS25, MS4A4A, MS4A6A, MSR1, MSRB3, MT1X, MTAP, MTCL1, MTFR2, MTHFD1L, MTHFD2L, MTRF1, MXI1, MXRA5, MYC, MYLK, MYOF, NAA15, NAF1, NANOS1, NAP1L1, NBPF1, NCKAP1, NDFIP1, NDRG1, NDUFAF4, NFIA, NFIB, NFIC, NFIL3, NID1, NIPSNAP3A, NLN, NME4, NMU, NNMT, NOP16, NPL, NR1D2, NR1H3, NR2F2, NREP, NT5DC2, NUDCD1, NUDCD2, NUDT15, NUP58, OGFOD3, OPN3, OTUD6B, PAK1IP1, PALLD, PAPSS2, PAQR3, PCDH9, PCK2, PCOLCE, PDE8A, PDGFC, PDGFRA, PDK4, PET117, PHACTR2, PHKB, PHLDA1, PHLDA2, PHLDB2, PIGW, PIK3R3, PITX1, PKP4, PLA2G12A, PLA2G7, PLBD1, PLEKHA1, PLEKHA5, PLIN2, PLOD2, PLS3, PLXNC1, PMP22, PNP, PODXL, POLR1G, POLR3G, POSTN, PPIC, PPP2R3B, PPRC1, PRDX4, PRKAR2A, PRKAR2B, PRMT3, PRSS23, PSAT1, PSMF1, PSMG1, PSMG4, PSPH, PTBP2, PTGDS, PTPRK, PUS7, QKI, RAB13, RAB28, RAB31, RAB42, RAI14, RARRES1, RASSF4, RBFOX2, RBM47, RBMS3, RDX, RELL1, REV1, RFXAP, RGCC, RGL1, RGS5, RHOB, RIF1, RIMKLB, RIMS2, RIN2, RIOX2, RLIG1, RNASE1, RND3, RNF11, RNF130, ROR1, RPLP2, RPP30, RPS11, RPS24, RPS27L, RRAGD, RWDD4, RYK, S100A12, S100A4, S100A6, S100A8, S100A9, SACS, SAMHD1, SANBR, SAP30, SASH1, SBF2, SCAMP1, SCARB2, SCD, SCD5, SCML2, SCRIB, SDAD1, SDC2, SDC3, SECISBP2L, SELENOM, SELENOP, SEPTIN10, SERINC5, SERPINA1, SERPINB6, SERPING1, SETD6, SGTB, SIPA1L2, SLAIN1, SLAMF8, SLC11A2, SLC16A1, SLC18B1, SLC19A1, SLC19A2, SLC25A27, SLC25A43, SLC31A2, SLC38A5, SLC38A6, SLC39A14, SLC39A6, SLC40A1, SLC7A11, SMAD1, SMCHD1, SNAI2, SNRNP48, SNRPE, SNRPN, SNX18, SOCS3, SOD2, SPAG9, SPARC, SPARCL1, SPP1, SPRED1, SPTBN1, SRD5A1, SRD5A3, SRI, SRSF7, SSBP2, SSX2IP, STAT1, STOM, STXBP1, SUB1, SULF1, SUMO1, SVIL, TAF4B, TAGLN, TANC1, TBC1D9, TCF7L2, TFDP2, TFPI, TGFBI, THBS1, THRAP3, THY1, TIMD4, TIMP1, TIMP2, TIMP3, TJP1, TJP2, TM4SF1, TMA16, TMEFF1, TMEFF2, TMEM176B, TMEM38B, TMEM47, TMEM65, TNC, TNFRSF21, TNFSF13B, TNS1, TPM1, TRAP1, TRNT1, TSC22D1, TSHZ1, TSR1, TTLL12, TUBA1A, TUBE1, TULP4, TXN, TYROBP, UACA, UAP1, UCK2, USP31, UTP25, UXS1, VCAM1, VCAN, VEGFA, VGLL3, VPS13C, VWF, WASF1, WASL, WDR4, WDR43, WDR76, WDSUB1, WNK2, WNT5A, WWTR1, XPOT, YAP1, YBX3, YES1, ZBED6, ZC3H8, ZEB2, ZFP69, ZHX1, ZMYND11, ZMYND19, ZNF385B, ZNF573, ZNF639, ZNF706, ZNF823

Column: pone.0064868.s002.xlsx-SI_FigsS1-S3-Top_484_genes_increased_n_484
Genes (468): A2M, ABI3BP, ACSL3, ACTN1, ADAM9, ADAMDEC1, ADM, ADORA2B, AFF1, AFG3L2, AHCYL1, AK4, AKAP1, ALDH3A2, ANKRD9, ANTXR1, ANXA1, AP1S2, APOC1, APOE, APP, AQP1, ARGLU1, ARHGAP18, ARHGAP29, ARHGEF26, ARL4C, ASAH1, ASPN, ATP11A, B3GALNT2, B4GALT6, BDH1, BEND4, BHLHE40, BLVRB, BMPR2, BPGM, C11orf96, C15orf61, C16orf46, C1QA, C1QB, C1QC, C1R, C1S, C1orf53, C1orf54, C5orf24, CALD1, CALHM6, CAMSAP2, CAPG, CAPN2, CARMIL1, CAV1, CCL18, CCL19, CCL5, CCR1, CD14, CD163, CD63, CD93, CDC25A, CDH11, CDK2AP1, CDK8, CEBPB, CEBPD, CENPV, CEP83, CFAP36, CFD, CHAC2, CHD2, CHML, CKAP4, CLEC7A, CNRIP1, COL12A1, COL15A1, COL1A1, COL1A2, COL3A1, COL4A1, COL4A2, COL5A2, COL6A1, COL6A2, COL6A3, COLEC12, COQ4, COXFA4L3, CPEB2, CPVL, CREG1, CRIM1, CRYBG3, CSPP1, CSRP2, CST3, CTHRC1, CTSB, CTSC, CTSD, CTSL, CXADR, CXCL10, CXCL9, CYB5A, CYBRD1, CYCS, CYFIP1, CYP1B1, DAB2, DCN, DEPTOR, DHX33, DNAJB4, DNAJC12, DNAJC21, DNAJC6, DOCK4, DPYD, DSE, DST, DUSP1, DUSP14, DUSP7, EDIL3, EEA1, EFEMP1, EIF5B, ELOVL6, EMP1, ENAH, ENDOG, ENPP2, EP400, EPAS1, ERO1A, ESF1, ETS2, FAM216A, FBN1, FBXO6, FCER1G, FCHO2, FERMT2, FGD4, FGL2, FKBP11, FKBP4, FLVCR1, FN1, FNIP2, FSTL1, GALNT1, GAS1, GASK1B, GBP3, GCLM, GIMAP1, GIMAP6, GJA1, GJC1, GK5, GLRX2, GLUL, GNA15, GNAL, GNAQ, GNG11, GNPTAB, GNS, GOLIM4, GPNMB, GPX3, GSS, GTF2IRD1, GTSE1, GZMA, H2AC6, HACE1, HAVCR2, HBB, HDGFL3, HEXB, HK2, HMOX1, HNMT, HPSE, HSPA1A, HSPB1, IDH1, IER3, IFI27, IFIT3, IFITM1, IGFBP3, IGFBP5, IGFBP7, IGSF6, IL13RA1, IL18, IL1R1, IL6ST, INHBA, INPP4A, IQGAP2, IRAK1BP1, IRF2BPL, ITGA6, ITGAV, ITM2B, JAG1, KBTBD6, KCTD12, KDSR, KICS2, KLF3, KLF4, LAMA4, LAMB1, LAMC1, LAMP2, LAPTM4B, LARP1B, LCORL, LDLR, LEF1, LGALS3, LGALS3BP, LGMN, LHFPL6, LPAR6, LRP11, LUM, LYAR, LYZ, LZTS1, MACIR, MAFB, MAFF, MARCKS, MAST4, MCRIP2, MDN1, ME1, MEIS2, METTL8, MGP, MIMS2, MMP1, MMP12, MMP2, MMP9, MRPS25, MS4A4A, MS4A6A, MT1X, MTAP, MTCL1, MTHFD1L, MTHFD2L, MXI1, MXRA5, MYC, MYLK, MYOF, NAA15, NAF1, NANOS1, NAP1L1, NCKAP1, NDRG1, NFIA, NFIB, NLN, NMU, NNMT, NOP16, NPL, NR1H3, NR2F2, NREP, NT5DC2, NUDCD1, NUDCD2, NUP58, OGFOD3, PALLD, PAQR3, PCDH9, PDE8A, PDGFC, PDK4, PET117, PHACTR2, PHLDA1, PHLDA2, PIGW, PIK3R3, PITX1, PKP4, PLA2G12A, PLA2G7, PLBD1, PLEKHA1, PLEKHA5, PLOD2, PLS3, PMP22, PNP, PODXL, POLR1G, POLR3G, POSTN, PPIC, PPP2R3B, PRDX4, PRKAR2A, PRKAR2B, PRMT3, PSMG1, PSPH, PTBP2, PTGDS, PTPRK, PUS7, QKI, RAB13, RAB31, RAB42, RAI14, RARRES1, RASSF4, RBFOX2, RBM47, RBMS3, RDX, RELL1, RFXAP, RGCC, RGL1, RHOB, RIF1, RIN2, RIOX2, RLIG1, RNASE1, RND3, RNF11, RNF130, ROR1, RPS11, RPS24, RPS27L, RRAGD, RWDD4, RYK, S100A12, S100A4, S100A6, S100A8, S100A9, SACS, SANBR, SASH1, SCAMP1, SCARB2, SCD, SCD5, SCML2, SCRIB, SELENOP, SEPTIN10, SERINC5, SERPINB6, SERPING1, SIPA1L2, SLAIN1, SLAMF8, SLC11A2, SLC19A1, SLC25A43, SLC38A6, SLC39A6, SLC40A1, SMAD1, SMCHD1, SNAI2, SNRPE, SOCS3, SOD2, SPAG9, SPARC, SPARCL1, SPP1, SPRED1, SPTBN1, SRD5A3, STOM, SUB1, SUMO1, TAF4B, TAGLN, TANC1, TCF7L2, TFDP2, TGFBI, THBS1, THRAP3, THY1, TIMP1, TIMP2, TIMP3, TJP1, TM4SF1, TMA16, TMEFF1, TMEFF2, TMEM176B, TMEM38B, TMEM47, TNC, TNFRSF21, TNFSF13B, TNS1, TPM1, TRAP1, TSHZ1, TSR1, TUBA1A, TUBE1, TULP4, TXN, TYROBP, UACA, UAP1, USP31, UTP25, UXS1, VCAM1, VCAN, VEGFA, VPS13C, VWF, WASF1, WASL, WDR4, WDR76, WDSUB1, WNT5A, WWTR1, XPOT, YAP1, YBX3, YES1, ZC3H8, ZEB2, ZMYND11, ZMYND19, ZNF385B, ZNF573, ZNF706, ZNF823
